Paper: PMC8047218
Source: Rummagene, which extracts columns of genes from supplementary tables. Genes are given as human symbols even where the study used another organism, and not in the table's order.

Column: fimmu-12-612144.nxml--Description
Caption: cells, effector memory T cells, resistant memory T cells, and exhausted T cells ( **Table 2**)  Correlation analysis between hepcidin and gene markers of different types of T cells in TIMERCorTh1STAT4STAT1TNFTh1-likeIFNGCXCR3BHLHE40CD4Th2STAT5ATregCCR8TGFB1Resting TregIL2RAEffector Treg T-cellTNFRSF9Effector T-cellFGFBP2FCGR3ANaïve T-cellSELLEffector memory T-cellGZMKGZMAResident memory T-cellCXCR6MYADMGeneralmemory T-cellIL7RExhausted T-cellLAG3CXCL13LAYN
Genes (23): GZMK, CCR8, TNF, SELL, LAYN, MYADM, CXCL13, FGFBP2, CD4, TNFRSF9, BHLHE40, TGFB1, IL7R, STAT5A, LAG3, STAT1, GZMA, IFNG, CXCR6, CXCR3, FCGR3A, IL2RA, STAT4
